Source: Rummagene, which extracts columns of genes from supplementary tables. Genes are given as human symbols even where the study used another organism, and not in the table's order.

Genes (53): ARID1B CASR ANKRD11 CACNG2 ARHGEF6 ARID1A AP4S1 ALG13 ADSL ALDH7A1 ARHGEF9 AHI1 CACNA1G ARIH1 CA8 ATP6AP2 BMP3 ANK2 AFF2 CACNA1C ARSA ARFGEF2 ALG1 ANK3 ALDH3A2 AP1S2 ALG3 ALG6 AP4B1 ANKH AP4M1 ACY1 ACTB AGA ADNP ASPA CACNA1D CACNA1F AUTS2 AGO1 BRD3 AMT CAMTA1 ACAN CC2D1A AP4E1 ALDOB ALDH18A1 ARX ALDH5A1 ADA ALG12 ACSL4
Column: 13023_2019_1094_MOESM1_ESM.xlsx-Feuil1-List_of_ID_ASD_genes_analyzed_in_diagnostic_routine
Caption: any pathogenic intragenic variant either in GTF2I or in other genes in the non-deleted 7q**1**  List of ID/ASD genes. (XLSX 23 kb)

Genes (55): CDH9 ASS1 CHRNB2 CHRNA7 BRWD3 CPA6 CPAP BCKDK CHD7 DNM3 CNKSR2 CLCN2 CLCN4 CDKL5 CCDC22 DNM1 CYFIP1 CNTNAP2 ATR ATRX CLIC2 DLG2 CHRNA4 CLN5 CLN8 DISC1 CNOT3 CHRNA2 CEP152 CASK CLN3 D2HGDH CDK6 ATP7A BCOR CHD8 CBS CYP11A1 CHD2 CDH10 ATP7B CSDE1 CNTN4 BCKDHB ASAH1 ASPM BTD C12orf57 ASL CDK5RAP2 CDH15 DLG1 CRBN CLN6 BCKDHA
Column: 13023_2019_1094_MOESM1_ESM.xlsx-Feuil1-Unnamed_1
Caption: any pathogenic intragenic variant either in GTF2I or in other genes in the non-deleted 7q**1**  List of ID/ASD genes. (XLSX 23 kb)

Genes (54): CPS1 GRIK2 FTCD DEPDC5 FRMPD4 EHMT1 GABRD FMR1 DHCR7 FLNA GPRASP1 EIF2S3 CUL4B GRID2 GAP43 FOXP1 CTSF ELP2 GNAO1 DLG3 EPB41L1 GCSH EIF4E EN2 CYP27A1 FGD1 GLUD1 CREBBP DOCK8 FOLR1 DPM1 GABRG2 DYRK1A DSCAM DPAGT1 CUX2 GABRA1 DCX EP300 FUCA1 DKC1 FTSJ1 DEAF1 GFPT2 CYP2U1 DDHD2 DBT CTNNB1 ERLIN2 GABBR2 FOXP2 DYNC1H1 GRIP1 FOXG1
Column: 13023_2019_1094_MOESM1_ESM.xlsx-Feuil1-Unnamed_2
Caption: any pathogenic intragenic variant either in GTF2I or in other genes in the non-deleted 7q**1**  List of ID/ASD genes. (XLSX 23 kb)

Genes (54): HUWE1 HCFC1 KCNA1 HDAC4 KANSL2 GBA1 HEXA GK HRAS GDI1 GALT GCDH KIRREL3 LIMK1 HIVEP2 LRP2 HCCS GPC3 KATNAL2 KCNB1 IDS IGF1 GRIN1 KCNK9 GCH1 LGI1 HSD17B10 GABRB3 IDUA GRIN2A KCTD13 KCNQ3 HCN1 HGSNAT HEPACAM KDM5A HOXA1 GAMT KLHL15 GRIA3 IGBP1 HPRT1 HDAC8 GUSB GTF2I HAL KCNMA1 IGF1R LAS1L KLF8 GATAD2B GLDC GATM GRIN2B
Column: 13023_2019_1094_MOESM1_ESM.xlsx-Feuil1-Unnamed_3
Caption: any pathogenic intragenic variant either in GTF2I or in other genes in the non-deleted 7q**1**  List of ID/ASD genes. (XLSX 23 kb)

Genes (54): MED23 MED17 MTHFR MECP2 KDM5C NRXN2 PLCB1 MAST1 RAB39B MEF2C MBD5 KMT2D MID1 KCNJ10 IQSEC2 MACROD2 RLIM KCNQ2 IKBKG PRSS12 MED12 MAN2B1 POGZ NDE1 IVD L1CAM KDM6A KIF1A PHF21A MBTPS2 KCNT1 MET IL1RAPL1 MCPH1 NEDD4L POMGNT1 OXTR LAMP2 MANBA LAMC3 PAX5 PRKRA MED13L MAN1B1 MFSD8 NLGN3 KANSL1 POU1F1 NTNG1 PCDH8 MAOA NEXMIF MYT1L NGFR
Column: 13023_2019_1094_MOESM1_ESM.xlsx-Feuil1-Unnamed_4
Caption: any pathogenic intragenic variant either in GTF2I or in other genes in the non-deleted 7q**1**  List of ID/ASD genes. (XLSX 23 kb)

Genes (55): NFIX SOX3 RNF135 PCCA SCN1B OCRL NSDHL NPC1 SEMA5A SRGAP3 NPC2 SOX11 SOX5 MYCN NAA10 NSD1 SOX7 NLGN4X SLC25A22 SLC13A5 PCDH19 SMC3 RORA RPL10 NIPBL OTC SOBP MTR SLC35A3 SETD2 ST3GAL3 SHROOM4 SLC6A4 SLC1A1 SLC46A1 MMACHC NHS PAK3 SHANK2 NF1 PCCB ST3GAL5 NSUN2 NDST1 SHANK1 NRXN1 SRCAP OFD1 PAFAH1B1 NAGLU MMUT OPHN1 PACS1 PAH NDUFA1
Column: 13023_2019_1094_MOESM1_ESM.xlsx-Feuil1-Unnamed_5
Caption: any pathogenic intragenic variant either in GTF2I or in other genes in the non-deleted 7q**1**  List of ID/ASD genes. (XLSX 23 kb)

Genes (54): TRIP12 TAF1 PPT1 PTS PDHA1 PMM2 PNKP UBR1 PLP1 WNK3 TMLHE PPP2R5D PHF8 PHGDH PEX12 TRIO RELN STX1A ZBTB20 PRODH USP9X ZFHX4 UROC1 PHF6 RPS6KA3 PTCHD1 ZDHHC15 SZT2 PEX7 WDR45B PRPS1 TAOK2 STAG1 PEX6 RBM10 TNK2 RAI1 ZMYM3 USP27X PDHX YWHAE PORCN PRRT2 ZC3H14 VCP TECR PTPN11 PSAP PQBP1 PIGV SYNE1 PEX1 NSD2 PTEN
Column: 13023_2019_1094_MOESM1_ESM.xlsx-Feuil1-Unnamed_6
Caption: any pathogenic intragenic variant either in GTF2I or in other genes in the non-deleted 7q**1**  List of ID/ASD genes. (XLSX 23 kb)

Genes (35): SLC35C1 SLC2A1 SLC17A5 SRD5A3 ZNF526 ZMYND11 SCN2A SPTAN1 SKI SLC35A2 SLC9A6 SMARCB1 SCN1A STIL SMARCA2 SLC6A8 SETD5 ZNF292 SETBP1 SLC6A1 ZNF81 SMC1A SLC16A2 SLC25A13 SATB2 SGSH SMARCA4 SMARCE1 SCN8A SHANK3 SYN1 SMS ZNF711 SLC25A15 STXBP1
Column: 13023_2019_1094_MOESM1_ESM.xlsx-Feuil1-Unnamed_7
Caption: any pathogenic intragenic variant either in GTF2I or in other genes in the non-deleted 7q**1**  List of ID/ASD genes. (XLSX 23 kb)

Genes (28): TPP1 UBE3B UBE3A ZEB2 TBL1XR1 TUBB2B TBX1 TSC2 WDR62 UPB1 TBR1 TIMM8A TCF4 VPS13B WWOX VLDLR TUSC3 UBE2A SYNGAP1 TSC1 TBC1D24 TRAPPC9 TSPAN7 TUBA1A ZDHHC9 UPF3B SYP WDR45
Column: 13023_2019_1094_MOESM1_ESM.xlsx-Feuil1-Unnamed_8
Caption: any pathogenic intragenic variant either in GTF2I or in other genes in the non-deleted 7q**1**  List of ID/ASD genes. (XLSX 23 kb)

Genes (441): AP1S2 ALDH7A1 PRODH GRIN2A SLC1A1 HUWE1 HIVEP2 WDR62 CPAP FOLR1 TSC2 GABRA1 NDST1 GUSB ACSL4 GALT WWOX SLC25A15 DISC1 IL1RAPL1 MMUT TBR1 GNAO1 IGF1 CHD2 DEAF1 KLHL15 SLC6A1 SMARCB1 HCFC1 ERLIN2 SMARCE1 NGFR LIMK1 TRAPPC9 KCNB1 MED13L NRXN1 HCN1 FTSJ1 CHD7 BTD YWHAE GRIN2B CHRNA7 EIF2S3 EPB41L1 CASK AP4E1 RORA RAI1 PNKP SLC13A5 PTCHD1 PCCB ELP2 PHGDH CASR BMP3 ARID1A PAK3 PIGV NSD1 SOBP SMARCA4 ACTB KCNJ10 FTCD HSD17B10 BRWD3 IGBP1 SMC1A KDM6A HEXA TCF4 OTC SHANK1 AUTS2 HRAS DNM3 WNK3 MAN1B1 NTNG1 PCDH19 ALDH5A1 KATNAL2 CRBN MTR MID1 MAN2B1 CPS1 ARHGEF9 SPTAN1 DHCR7 UBE3A DEPDC5 CHD8 HDAC4 CSDE1 CC2D1A PSAP SLC17A5 DSCAM SCN1B AGA TPP1 ZBTB20 CLN5 ZNF292 CACNA1C TBC1D24 ALG6 GRID2 NAA10 PCDH8 CEP152 KCTD13 PPT1 DLG1 MFSD8 GTF2I SGSH PTS TECR ARX PTEN CHRNB2 CUX2 GAMT TUBA1A KMT2D SLC25A22 CNKSR2 WDR45 KIRREL3 PHF8 ALG1 TRIP12 ARID1B ATP7A RBM10 TAF1 NPC2 PTPN11 MYT1L STAG1 STX1A MCPH1 MBD5 USP27X MYCN KDM5A STXBP1 ZDHHC9 FOXP2 OPHN1 KCNQ2 LAMC3 PACS1 CUL4B AFF2 ZEB2 CCDC22 GPRASP1 FGD1 SLC35C1 ASL CDKL5 NHS ADA NDUFA1 KCNT1 SOX11 DBT HOXA1 IVD DCX SMS BCKDK HAL GATM ASAH1 GABBR2 ADNP BCOR KDM5C ST3GAL5 CACNA1D ARHGEF6 EN2 ALG3 WDR45B PEX7 CHRNA2 PDHX ANK2 CLCN4 AGO1 ASS1 NAGLU KLF8 DYRK1A GCSH CNTN4 MED23 HEPACAM PAH SMARCA2 GRIN1 ZMYM3 AP4B1 ALDH3A2 NFIX TIMM8A FOXP1 CLN8 NLGN4X VCP EP300 IGF1R ST3GAL3 RLIM ALG12 IQSEC2 AMT SYN1 GLUD1 VLDLR TAOK2 SCN2A ATP7B KANSL2 MAOA MBTPS2 SHROOM4 HGSNAT AP4M1 UBE2A NDE1 ALG13 ASPA DLG2 CTNNB1 PEX6 SYNGAP1 FMR1 POGZ PRPS1 GCDH GPC3 SLC6A4 IDUA CNTNAP2 HPRT1 OCRL ZNF711 DPM1 SRD5A3 PMM2 SEMA5A UPF3B PPP2R5D SLC6A8 PHF6 TSPAN7 PAX5 OFD1 SOX5 KIF1A CNOT3 ZC3H14 PRKRA LAS1L ARFGEF2 EHMT1 KCNK9 FRMPD4 CREBBP PEX12 CACNA1G MED17 DPAGT1 GABRG2 SYNE1 ACY1 SLC35A2 RAB39B SLC35A3 CLN6 PRRT2 GABRD CACNG2 ZNF81 TMLHE HDAC8 KCNQ3 CA8 CBS PQBP1 SOX3 BRD3 NSDHL CPA6 MECP2 ZFHX4 SLC25A13 RELN GK D2HGDH DDHD2 HCCS GRIK2 NF1 GAP43 GFPT2 ASPM USP9X DOCK8 SETBP1 MANBA UROC1 NIPBL AHI1 KANSL1 ANKRD11 DNM1 SETD2 NEXMIF SATB2 PHF21A CYFIP1 PEX1 TBL1XR1 TRIO SHANK2 LRP2 POMGNT1 MACROD2 PRSS12 SZT2 CDH15 SLC16A2 TNK2 EIF4E VPS13B SLC46A1 UBE3B ZMYND11 CLN3 CLIC2 MTHFR SCN1A CYP27A1 ARIH1 PLP1 NSD2 UBR1 ANK3 TSC1 ALDOB PLCB1 SETD5 SRGAP3 C12orf57 GLDC MEF2C SRCAP CDK6 TBX1 PORCN CAMTA1 CDK5RAP2 NSUN2 GRIP1 BCKDHB GBA1 ALDH18A1 MET MED12 NLGN3 AP4S1 SMC3 KCNA1 CYP11A1 KCNMA1 RPL10 CLCN2 OXTR RNF135 NPC1 ATP6AP2 CDH9 PCCA FLNA GRIA3 RPS6KA3 CYP2U1 L1CAM LGI1 IDS IKBKG NRXN2 ARSA SLC2A1 CDH10 FOXG1 ATRX TUBB2B CTSF ADSL PAFAH1B1 ANKH ZDHHC15 GATAD2B SYP FUCA1 SKI LAMP2 NEDD4L SLC9A6 UPB1 CHRNA4 ZNF526 SCN8A DKC1 GABRB3 SOX7 GCH1 GDI1 CACNA1F BCKDHA PDHA1 TUSC3 MAST1 DYNC1H1 STIL ATR SHANK3 MMACHC POU1F1 DLG3
Column: 13023_2019_1094_MOESM1_ESM.xlsx-Feuil2-ACAN
Caption: any pathogenic intragenic variant either in GTF2I or in other genes in the non-deleted 7q**1**  List of ID/ASD genes. (XLSX 23 kb)

Genes (265): HEPACAM CLN6 CLN8 BRWD3 NDUFA1 BCOR PLP1 KIF1A AP1S2 CYP2U1 SLC2A1 GRIN2B IGF1R GDI1 GRIN1 DEPDC5 BCKDK CASK TIMM8A PIGV PAK3 MID1 SLC25A13 HGSNAT AP4S1 ADSL RPS6KA3 NDST1 AP4B1 SYNGAP1 OTC FOXP2 SLC17A5 GUSB IDS ASL FTSJ1 KDM5C PHF6 IKBKG SLC9A6 RBM10 PHF8 UPB1 CLN5 MANBA TUSC3 MMACHC CDK5RAP2 EHMT1 SYP KCNJ10 PCDH19 SLC6A8 OFD1 SRD5A3 NSD1 NF1 STIL CUX2 TBX1 KCNT1 SMARCE1 PRODH SETBP1 ALG12 AHI1 ZDHHC9 MTR ASAH1 CEP152 HDAC8 KANSL1 MBD5 SKI ARFGEF2 TUBB2B ARSA GPC3 PPT1 MMUT ALDH5A1 PEX1 KMT2D LAMP2 DHCR7 CTNNB1 L1CAM RAI1 PORCN TSC1 BTD SMS GRIA3 PCCA IQSEC2 PAFAH1B1 MBTPS2 FGD1 CREBBP PTEN GATM ARID1B TUBA1A SLC6A1 PHGDH NPC1 SPTAN1 ARID1A VPS13B NAA10 SYN1 ATP7B SCN2A NLGN4X PEX7 GBA1 OPHN1 ALG13 UBE3B FOXG1 ALDH18A1 HCFC1 TBC1D24 ARX FLNA ALG3 NSUN2 PRPS1 FUCA1 CUL4B PNKP GABRB3 WDR62 SATB2 LAMC3 ATP7A AP4E1 MCPH1 SLC16A2 KDM6A GK MED12 AFF2 ATRX DEAF1 ANKRD11 PAH DDHD2 IL1RAPL1 SLC35C1 DPM1 KCNQ2 ALG1 MYCN TCF4 ALDH3A2 CNTNAP2 MAN1B1 ATR UPF3B PDHA1 PEX12 NPC2 UBE2A MEF2C CHD2 MFSD8 DPAGT1 GLDC DLG3 TSPAN7 TBR1 TSC2 WDR45 TBL1XR1 GATAD2B AP4M1 PDHX CLN3 SCN8A SLC25A15 ARHGEF9 MECP2 NHS SCN1A CDKL5 WWOX BCKDHB SLC35A2 ZEB2 ASS1 PEX6 NIPBL PTS DYNC1H1 ASPM NFIX VLDLR PTPN11 PPP2R5D SMARCA2 IDUA HSD17B10 HEXA AGA CHD8 FMR1 PSAP SETD5 IGF1 GCH1 CYP27A1 CLCN2 PCCB RELN ADNP OCRL GALT SMARCA4 HCCS DCX CHD7 ACTB IVD PMM2 HPRT1 NAGLU SMARCB1 MAOA GCDH TRAPPC9 SHANK3 PACS1 CPS1 UBE3A MAN2B1 CTSF TPP1 DKC1 NRXN1 GRIN2A CBS NSDHL DYRK1A NEXMIF MED13L GAMT SGSH MED17 PTCHD1 ALG6 PRRT2 PQBP1 DBT ACY1 AMT SMC1A STXBP1 HRAS FOXP1 EP300 BCKDHA C12orf57 CPAP
Column: 13023_2019_1094_MOESM1_ESM.xlsx-Feuil3-ACSL4
Caption: any pathogenic intragenic variant either in GTF2I or in other genes in the non-deleted 7q**1**  List of ID/ASD genes. (XLSX 23 kb)

Paper: PMC6545013
